Source: Rummagene, which extracts columns of genes from supplementary tables. Genes are given as human symbols even where the study used another organism, and not in the table's order.

Genes (5): BCL2 CCND1 PCNA CAT SOD1
Column: cells-13-00415.nxml-Table_1-Genes

Paper: PMC10930417
